Gene lists read by software from the paper's tables and supplementary files (Rummagene). Names were converted to human gene symbols, whatever the organism studied; row order is not kept.

Genes (1043): TBP PDCD11 OXCT1 EZH2 PTP4A1 AURKB DDX10 PPAT PRRC2A FANCM NRAS HAUS2 CPA4 RBM7 SPRR2E NAF1 TIPIN MT1G SF3B3 GLRX3 CDK5R1 ABCB7 EIF4H OLA1 CARD18 USP1 CCDC138 DERA CXCL5 UBQLN1 URB2 MKI67 IPO13 PAK1IP1 KIF2A DSC2 DDX1 KATNAL1 YWHAG IL17RD USP13 ABITRAM HNRNPU OIP5 RPL7 CLDND1 TCEANC2 PWP2 KLK12 MAP4K4 YBX1 FBXO43 DUSP7 STRIP2 QSER1 NONO SRSF3 ADORA2B RAD18 CTSV SLC4A1AP ELP4 RAP1GDS1 LLGL1 AGFG1 MAD2L1 PKMYT1 GEMIN2 RFWD3 PHF5A TTPAL NPM1 MYO1B WRNIP1 NAA35 NFIL3 YY1 POLR2D ZFP91 PSMD1 TICRR SDE2 IPPK MLF1 FOXM1 TMPO LRRC8A ZNF106 ASCC3 EYA3 IPO5 SAV1 TGM1 PNO1 MTHFD1 RAD54L GGH EHBP1 PPM1G MND1 DNAJA1 NAB1 EIF4E AKIRIN1 NUP155 EPHB4 CCNA2 PBK SEC23B IL20RB IGF2R MRPS10 PNP CELSR2 PLIN3 DIAPH3 GTPBP4 GPATCH4 CPSF2 UGGT1 ATL2 DESI2 XPO5 CEBPZ TSNAX BTF3L4 CDC73 PSMD2 SMC4 ANXA1 GPSM2 PKP1 MFN2 DENR PAEP SENP3 MTBP KRT6B STIL CDC20 R3HDM1 PSMC2 SPC24 SENP2 EXOSC3 CYRIB KLK9 COMMD8 S100A7A ADAM17 ODF2 NCS1 FKTN TNPO1 TCP1 NDE1 KTI12 NCAPH PUS7 NUP160 ACTR2 NUSAP1 WASF2 SPRR2G BEND3 HNRNPR SHMT2 HMGB2 ACTR10 RCOR1 BMP2K TMEM38B NUP98 IRAK1 NIFK RRAS2 DPH2 RUVBL1 CDCA7 GART SF1 WDR5 ANLN KPNB1 PHAX WDR3 LGALS7B HIPK2 CDV3 BARX2 NTMT1 SACK1D FKBP5 HNRNPK CCT4 B3GALNT2 EXT1 AACS TMEFF1 MYC NOL10 TM4SF19 POLR1B RNF8 USP10 PPIH EBNA1BP2 NOL11 RAD51 KRT14 CDC7 DLST SRP54 CCDC85C DEFB103A NOP56 TTC27 WDR41 HMGA1 CDCA2 TTL CCNE2 RACGAP1 TTLL12 MSN HEATR3 NETO2 FBXW2 FSCN1 GLE1 CDCA8 RBM28 MZT1 YWHAQ HSPD1 EIF2B3 ABCE1 MRTO4 QSOX2 PRPF4 UTP20 CEP78 MED6 TUBB2A CEP128 HPSE CDC45 TBC1D31 OTULIN SGTB CFAP251 ERCC6L ASIC1 PRIM1 NOL9 TAF4B SRD5A1 KNSTRN RPEL1 SSRP1 DYRK3 FEN1 KLK5 KCTD1 MSH2 PRDX6 MAP7D3 DDX19A SUMO3 CDCA4 SERBP1 PRPF38A MMADHC RALA RRP15 CKS2 MMGT1 HELB EIF3B FER EIF3A RNGTT NUF2 IPO4 SLC25A32 YEATS2 CHML KLF7 DLAT DIAPH1 TMEM131L SET CENPA HMMR CIT RAD23B PARP1 G3BP1 OTOP3 SACK1G UBE2V2 INTS5 WASHC5 EIF5AL1 CSDE1 CHCHD3 PRDX1 CENPW PCSK9 VKORC1L1 SNRPD1 XPOT CDKN3 RPA1 NCK1 FBXO45 SNX6 PSMA5 NCAPD3 SUB1 PRPF40A WDR43 KLK8 RFC3 NEK2 TPM3 IL12RB2 CHAF1B PSMB2 KIFC1 ENO1 NUDT21 MRPL37 AFG2A MRPL50 RUMY4 GPR176 ABCF2 ARPC5L NEIL3 PTCD2 KIF20A DYNC1LI1 URB1 NCAPG2 SACS TAF13 HNRNPCL3 SLC16A1 TUBA1B GAPVD1 RBM15 CIP2A KRT5 RFC2 HAT1 ETF1 ASPM NIP7 PCMT1 NUP93 FTSJ1 PTTG1 TEAD4 CENPI AK2 MMS22L KRT6A AKIRIN2 RNF217 DHX9 PPIL1 VBP1 ODC1 FUBP1 C1QBP NEMP2 SMARCA5 MAP3K20 NAA30 ICE1 RBL1 RRP1B EFTUD2 PTDSS1 WDR47 SNRNP40 ATP5PB SPTLC1 CKS1B POLR1G TSR1 STYX HPRT1 POLE3 TTF2 SLC25A24 SF3B6 CD109 CHAC2 SERPINB1 TMEM45A TTK CLIC4 HNRNPM MCM10 GSTCD CEP55 NDC1 ARSK UBAC1 DTL ISG20L2 LRP8 ZFP64 PGAM5 UHRF1 B4GALT2 LDLRAD3 SFPQ TFAP4 GTF2H3 DEPDC1B NASP EIF2AK2 PSMD14 SMC3 SMC1A GNB4 TAF1A CDK6 IL1RAP KHDRBS1 MCM8 DNMT1 EIF4G1 IPO7 CAPZA1 MAD2L2 WDR12 ITPRID2 LRRC40 GTF3C3 LRP12 GTPBP8 ASNSD1 UCHL5 NOB1 NOP58 LUZP1 FAM220A CSNK2A3 TEX2 ADCY7 KIF15 ZNF143 NLN E2F7 PPP1R8 PPP6C SRBD1 VRK1 SNW1 YKT6 TSN ATL3 TRIP13 BYSL MAP3K7 F3 UTP14A EXO1 GPATCH11 HMGA2 GTSE1 AURKA IARS1 FCF1 GTF3C4 FANCC HDGF NUCLEOLIN DCUN1D5 KPNA4 SF3B2 AGO2 POLR3G NUP35 DNAAF10 BIRC5 MELTF NOC3L PRMT3 CRLF3 SPRR4 ZC3HC1 MYBL2 PRPF19 YRDC POLD1 GALNT6 ATG4C POLA1 UBA2 THRAP3 RPP40 TIMM8A BCAS2 COPS3 HYCC1 MIMS1 UBXN7 NCAPG SERPINB9 PHF19 FXN ACTR3 DTD2 COA7 PLK4 ECE2 KIF11 FXR1 UCK2 CDT1 MORC4 CDC25A EIF4A3 SBSN DCPH1 RNF168 SMC6 ECT2 NCBP1 ACLY PDIA6 AMER1 CENPO MRPL3 IMPA2 DENND2C HJURP FIGNL1 PAFAH1B2 MCM4 RFC4 BBS7 FANCE CDCA3 TTLL4 LDHA CSE1L PIGK ARHGAP11A RTTN SYNCRIP RUMY2 NAA50 ABL2 SMC2 MAPK1IP1L EIF1AX GFOD1 TOPBP1 DIP2B RRM2 CHEK1 BUB1 DDX24 CCT7 HEATR1 TMPRSS11B HIRA MED30 SPRR2B KRT6C SLC7A5 GNAI3 GPRIN1 TAF5 BNC1 FAM216A MCM6 DDX21 KIF18A ARL6IP6 RUMY1 CCNB1 TYMS IFNK TTC4 DHX36 TARS1 G2E3 WDR76 COMMD2 DSC3 GNG12 TPI1 LYAR S100A8 CCT6A SLC9B2 SH2D5 AGTPBP1 PPP2R5E EIF3J SUPT16H MSANTD3 H2AZ2 MDH2 RGP1 HNRNPA2B1 CDK1 SF3A1 CENPF IFT56 HNRNPC LAPTM4B TRIML2 GAST SPRR2A ACOT7 TMEM17 POLD2 MBOAT2 KRTDAP CNBP FARSB NPC1 UTP18 PUF60 PINX1 XPO1 TXN HBS1L PTPRZ1 CEP20 TMEM65 PTGFRN SLC47A2 HSPA8 SGO2 CENPE MIS18BP1 ZZZ3 IPO11 MT1H IGF2BP2 PTPN12 EGFR ADA RAD21 CCT3 UBXN2A FMNL2 UTP4 POLD3 XRN2 MTHFD2 RBM18 DCLRE1B PAK2 DEK ALYREF USP24 GTF2E1 DDX18 LCE3E UBLCP1 DLGAP5 TPX2 EPRS1 RC3H2 PRIM2 MFHAS1 HASPIN CMSS1 ISCA1 PRPS1 KLK7 CKAP2 TXNDC9 OTUD6B RANBP1 CORO1C TSLIG3B LMNB2 AHNAK2 TMA16 DARS2 MELK PSPH SAAL1 METTL8 FBXL18 DDN POLR1E SRP72 TPD52L1 PGAM4 RAD51AP1 DSCC1 AIMP2 MTFR1 KIF1B TBPL1 DNAAF2 NUS1 EXOC5 CBR1 PTBP1 FANCB CHRAC1 LIN9 NCAPD2 OGFOD1 GLMN DARS1 ITPR3 METAP2 HDAC3 FGFBP1 WDR4 PLK1 PPP3R1 TUBB NTAQ1 SIKE1 ME1 NSUN2 RIOK1 CDCA5 NUP37 GFM1 FAM168A NPM3 ARMC1 EIF4A1 POLE2 TOMM20 ARL5A IMMT POP1 GMFB RTCA FOXK1 CKAP2L PDCD10 CSTF2 EIF2B2 NUP133 VTA1 ADSL E2F2 RPL7L1 PSMA2 SF3A3 BOP1 TMPRSS11F LMNB1 HIF1A RNASEH1 ANP32E TMPRSS11D USP14 CENPN AMD1 GMPS SPDL1 GAL PRRC2B ELP1 TYW3 SSR1 MTHFD1L SHCBP1 TMEM185B VSNL1 MAP2K1 NOC2L TUBA1C IPO9 RRAGC DOCK7 CENPL PURB BACH1 CNOT9 SNX30 ZW10 H2AZ1 INIP STEAP1B KRT84 MCMBP MTDH CTPS1 TRA2B PCNA DSP KDM1B STIP1 AGO3 PES1 LRPPRC LRRC42 PGM1 SASS6 UMPS FUBP3 PANX1 SH3GL3 KIF2C RARS1 CIZ1 RELT TMEM237 NOP9 PC SSR3 KIF14 CDC25B KRT75 BUB1B SLC35F2 CDC5L LRR1 MDC1 FBXO5 AGPS MMACHC NUP205 PSMB5 MCM7 BICD2 GRWD1 RNF138 GNPNAT1 UTP6 KLHL21 PLS3 TRAF3 ATP1A1 GMEB1 NIN TEX10 CNIH1 DDX31 LZIC ABCF1 SPANXB1 PI3 PTHLH MT1X DBF4 RRM1 NUAK2 KNL1 ORC1 SLC39A8 BMAL2 WFDC12 RCE1 TFAM CAMSAP1 ZC3HAV1 MYO10 KIF23 ITGA6 CSNK1G1 NUDCD1 DKC1 INTS13 NDUFS1 ECPAS VPS26A ISY1 KIF4B HSPA5 KPNA2 EXOSC2 TRIM44 GPN1 SUV39H2 SHTN1 CLSPN SPANXA2 GEMIN4 COLGALT1 NUP153 UTP25 SEH1L PRORP HSPA4L POLR1A JARID2 SPIN4 RNF20 API5 CSNK2A1 KPNA6 CAB39 IMPDH1 MCFD2 WDHD1 BMS1 STRAP UAP1 DFFA GPN3 RBMXL1 PGK1 NOTCH2 PSMG1 TARDBP ATP1B3 CTH FAF1 GEMIN5 CHTF8 TMX1 ANP32B KLF13 BRIX1 RPF1 YLPM1 PRELID3A MT2A STOML2 CBX3 CDK5RAP2 PRKDC ENTR1 MTMR2 PEX3 OGFRL1 AGTRAP PRMT5 PTGES3 MAGOH PWP1 EMC1 PRR11 UTP11 CKAP5 CCT5 PSME3 KIF4A CCDC88A NUDCD2 MCM2 DEPDC1 VANGL1 CGAS AK4 TOP2A ANAPC1 RFC1 PRC1 NOLC1 MRPL13 SMIM13 DR1 KLK10 RAP2A EIF2S1 WDR36 KHDC1L RIC8A RBBP5 CAPRIN1 SPRR2D KATNA1 FIP1L1 DCTN1 IARS2 GSPT1 RPAP2 GATC SLCO1B3 ORC5 MPHOSPH9 ESCO2 CAD CEP85 RRP12 ILF2 NUP188 PUM3 HSP90AB1 OSBPL8 NRDC SLC31A1 NAA15 YARS1 RIF1 SNAPC1 MSH6 FAM168B ZC3HAV1L TRMT5 SPC25 ACTL6A RABEPK NDC80 PSMD5 RAN ZC3H8 SLC25A5 GANAB MRPL44 LCE3D PRPSAP2 DNTTIP2 TFDP1 FABP5 CCNB2 HOXD11 INCENP GINS3 RPE RSL1D1 RBM12 GINS1 SLC7A1 DSE PAICS MTF1 INTS7 MNAT1 FAM111B KIF20B SKP2 ELOVL4 PSRC1 SSX2IP DSG3 MRPS30 BRMS1L STK17A NEDD1 ATAD2
Column: elife-98152-supp5.xlsx-Other_Tumors_Correlation-Bladder_Urothelial_Carcinoma

Genes (426): CKS1B SLC26A6 HNRNPU PSMG1 YTHDF2 RPL36A ODF2 UQCRH PGAM1 DNTTIP2 KIF18B RAD18 GEMIN2 THRAP3 MYO19 HMGN1 PLK4 TRAIP SRSF7 VRK1 PLK1 FNBP1L AUNIP LZIC GNL2 PLOD2 CDC5L MRPL37 CACYBP TTK RPS8 TFRC POMGNT1 PRPF4 EIF2B3 LSM12 ORC1 SGO1 KHDRBS1 PUM3 CCNF MZT1 KDM1A CDC45 NEK2 XRCC5 SRPK1 H2AZ1 POP1 TIPIN TPX2 TCP1 CDCA8 ATAD3A HNRNPA2B1 GLMN NOP58 MCM7 TOE1 NT5DC2 UCHL5 XPO1 DR1 CENPE POLR1E SKA3 SMARCC1 MSH6 STOML2 PHF13 EFTUD2 MCM5 SNRNP40 TOPBP1 UHRF1 PFKFB4 CHAC2 RECQL4 ZWINT PARS2 MRPL3 USP33 SMC2 HSPA8 TTC4 CNN3 KIFC1 STIP1 HELLS TOMM34 RFC4 RBM8A CCT3 YWHAZ MEAF6 RCC1 TMEM14B CCDC18 MSH2 KPNB1 NOC2L TRNAU1AP DHX15 MCM4 TUBB EXOSC3 RPAP2 IPO4 CEP78 HNRNPC CCT6A CIP2A RNASEH2A POLA2 GINS2 NOP56 DEPDC1 NASP PDSS1 TYMS MTHFD1 ABCD3 EIF3I NAA50 FANCD2 UBE2E1 TARDBP RUVBL1 ATPAF1 GMNN GMDS AGPAT5 BIRC5 UPF3B SASS6 SET BCAS2 SRD5A1 HNRNPK NHSL3 IQCC CEP55 XPO5 POLE2 CTH CTAG2 EXOSC2 OIP5 WDR76 MCM10 ERI3 AURKB EXO1 CDCA5 TFB2M DDX20 ZPR1 FANCA SNRPB ADPRS FUBP1 PRIM1 MLF1 RAD54L CAD GALE EIF2S1 AK4 HDGF CKS2 CHAF1B CMPK1 CPSF3 COA7 GINS1 SYNCRIP PXMP2 GNG5 SMYD3 DPH5 SRSF3 MCM2 PSMB2 YBX1 NDC1 PLGRKT LRRC41 DEPDC1B DSN1 SLC35D1 LSM2 UBE2C ZNF474 CDC25A WNT7B FAF1 CCNB2 STIL GNL3 RFC2 SLC25A15 SLC2A1 TAF12 USP48 DNAJC8 NONO WDR3 PSRC1 MELK CDC42 PAICS PFN2 CMSS1 ACADM BTF3L4 TNC ENY2 LMNB1 TYW3 CCNA2 CNOT10 RABGGTB GINS4 MAGOH RAD54B IMPDH2 RAC3 TIMM8A SUPT3H DIAPH3 UQCRHL GGH NUP58 SEH1L TMEM201 NUF2 NCAPH GPN2 CENPF SPAG5 GTPBP8 STMN1 CEP70 ATP5PB WDHD1 EXOSC9 ZZZ3 UCK2 DPH2 ZIC2 RPF1 CDK1 SERBP1 SRSF11 TIMCC NRDC AK2 GART TRIT1 MTF2 SPDL1 NOL9 SNRPE CSE1L USP1 ZNHIT6 NCAPG SPC25 YARS1 CHEK1 U2AF1 TAF9 ZFP69B PCLAF POLD1 BUB1 WDR4 CDC20 PPIL1 MAD2L1 IPO7 SNRPD1 COMMD8 GCLM SRSF2 NTAQ1 ENO1 UBE2T DSCC1 TPI1 RRM2 CNIH2 TPGS2 GPBP1L1 CDCA2 ITGB3BP PIGK CDC25C MRTO4 IFT25 BUB3 CCT4 UTP6 EXO5 CSDE1 MAD2L2 PPIH HJURP PSMA5 CA9 KIF4A PCNA MCM6 NUP85 NAA15 EYA3 CSTF2 RPL7L1 ABCF1 MED8 CDCA4 LRP8 RWDD3 MYCBP PRPF3 LRRC40 FPGT MRPL13 GAPDH EBNA1BP2 HNRNPD KIF2C TRA2B GMEB1 CCT8 DARS2 TONSL NRAS PRMT5 ILF2 RAN SRSF1 JPT1 HS2ST1 FARSB FANCG CDKN3 TIMM17A MRPS23 CENPA PRKDC EDARADD CAMTA1 DLGAP5 PPM1G DNAJC11 RBM15 NSUN4 ANKRD13C PARP1 ZRANB2 RCC2 FBXO45 KPNA6 VDAC1 SDHB PRPF38A RPL5 LRRC42 AGO3 CCDC138 DFFA HNRNPR ATAD3B CRYZ FANCB FEN1 CDCA3 GNAI3 SF3A3 HMGN2 EMC1 CCNB1 COPS3 RRM1 FBXO42 RTCA NUDCD1 SFPQ ACAT2 PPP1R8 UTP11 MEMO1 KTI12 ANP32E GTF2B TBC1D7 CLSPN PGK1 SF3B6 DCAF13 NUDC KNSTRN ALG6 CDT1 MCM3 PPAT PGM1 SSRP1 DCLRE1B MMP13 NUS1 YRDC ADSL TMEM69 CTPS1 MMACHC RPA2 S100PBP CDC7 WDR77 KIF18A UBE2V2 ABCE1 RANBP1 SRSF10
Column: elife-98152-supp5.xlsx-Other_Tumors_Correlation-Sarcoma

Genes (85): DARS1 RFC2 ASCC3 RIOK1 CAPZA1 CSE1L HNRNPK XRN2 PAICS PPM1G HNRNPU SNRNP40 RARS1 PNO1 CCT4 G3BP1 SRPK1 DDX1 SRSF7 HAT1 EIF3A MSH6 DKC1 HNRNPC SYNCRIP GNL3 TNPO1 LTV1 SF3A3 PDIA6 SLC16A1 RRP15 XRCC5 LRPPRC ILF2 HSPD1 RRP1B CCT6A KPNA2 MTHFD2 CSDE1 NOP58 DDX21 NUCLEOLIN GNL2 RFC4 NUDT21 CAPRIN1 DHX9 MTDH PLRG1 RSL1D1 SMC2 DHX15 SMARCA5 DEK EPRS1 PRKDC PWP1 IPO7 YTHDF2 TRA2B EIF2S1 CCT3 SET PRMT5 DHX36 YBX1 WDR36 PARP1 NOLC1 SUPT16H COPS2 HNRNPR SRSF3 BUB3 NCBP1 DDX18 SF3B3 RFC1 KHDRBS1 CDC5L SMC3 THRAP3 PRPF4
Column: elife-98152-supp5.xlsx-Summary-Protein_with_5_correlation_instances

Genes (15): KPNA2 RSL1D1 YBX1 HNRNPU EIF3A PRKDC DHX15 NUCLEOLIN SF3B3 SYNCRIP XRCC5 HNRNPR HNRNPK DHX9 DDX21
Column: elife-98152-supp5.xlsx-Summary-Unnamed_15

Genes (326): HACD3 ARRB2 SCCPDH RNMT PDIA4 POLDIP3 CCN1 SOX13 RPS2 SEC61B TGFBI SPATS2L LOXL2 TECR ASF1A YBX1 PTPN14 AP2M1 RBBP4 PPP1CB PFKM RPL11 SNX8 TRIM28 EDC3 EIF2S2 PREB NPM1 RPS24 MKRN2 ADAR PDE1C H4C1 TRMT112 MICU2 PHF6 CLPB AP2B1 SMAD3 PRPF8 AP3D1 RASAL2 VAPB ARHGEF2 WDR82 HNRNPL SFPQ MYO1C ALKBH5 DNAJA1 NCBP1 HMMR ELAVL1 RARS1 LRRC59 SKA3 DKC1 RPS17 OTUD4 SMC4 OSBPL3 IFI16 EHBP1 TAF15 TCAF1 HNRNPUL1 THRAP3 TCERG1 TRMT61A HNRNPK SRP72 TXLNA YWHAZ GEMIN5 C19orf53 PTK2 RPA1 DHX9 GTF2F1 HBS1L CAPRIN1 WARS2 SLIRP PPIB TSLIG3A RPS25 RPL17 LETM1 SAMHD1 HNRNPA3 SEC22B TMEM214 SMC2 PPFIBP1 EXOC4 YWHAG CNBP AGTPBP1 RPS15A CNP AIMP2 PABPN1 TFAM MTCL2 MYO1E LSM14B DHX36 RBM14 GTF2B COL14A1 RPS23 MICU1 IQGAP1 GIPC1 IFIT5 CAVIN1 ZC3HAV1 PDIA5 PSD4 RPS3A G3BP1 TRAM2 LLGL1 VIM HSPA8 RBM22 PFKP RPS3 DNAJC9 GTF2I PNPLA6 SLC1A3 RPS18 HNRNPC HSD17B4 TUBA1C POLR1E DDX3X NF2 PFKL SGPL1 ZGPAT RRP9 RPL24 HMGB2 TFB1M NSRP1 HEXIM1 UPF3B MOGS PBXIP1 DIP2B CALU RPL23A G3BP2 YWHAB EPB41L5 ZNF787 SNRNP200 CCAR2 ERF FUS DDX6 CHD4 TRIM3 RPS27 RPUSD2 TRMT6 U2AF2 IFIT1 BTF3 YWHAE PELO FGFRL1 RDX KPNA2 RPL31 LARP1 RBMX TUBB SAMD4B PPIL4 PPFIA1 RPS13 DST AP2A1 HNRNPD APOBEC3C CKAP4 LSM14A U2AF1 KATNA1 HNRNPU LSG1 NHERF2 WDR37 MAP7D1 HNRNPLL TBC1D10B TENM2 MINK1 MORF4L2 RB1 OBSL1 MYL6 EXOC1 GIGYF2 POLR2B NR3C1 TP53 EPB41L2 SUB1 NONO SNRPA1 NUMB TUFM MSI2 NMT1 DOCK10 RAB11FIP5 TUT4 MAP1A RPS11 KPNB1 AIMP1 NUDT21 EXOC3 FSD1 NUMBL MYO9B LARS1 IFIT3 SF3B2 MAP1B EEF1E1 MAP4K4 XAB2 SEC61A1 HNRNPA0 MCM3 SRSF3 YBX3 FXR1 OSBPL6 RPS7 HNRNPDL LUC7L2 HNRNPA2B1 DDX17 SRSF2 RPL23 TRAM1 TCOF1 HSPA5 API5 PARP12 UBAP2 KARS1 ERC1 PEG10 MTDH NUP153 EDIL3 DARS1 SRP68 PRKRA RBM26 SH3BP4 HMGB3 JAK1 RIGI AP2S1 SLC25A5 PLCD3 UBAP2L PKN2 CDC42 HADHA SEC62 CCDC9 RPL38 CPT1A GFAP EZR IARS1 SERBP1 PTGES3 EPRS1 CEP170 MATR3 VAPA CDC20 ARHGAP31 P4HB RPS4X ARL6IP5 DNAJB12 MACF1 MSN GPNMB EEFSEC HSD17B12 ZC3H4 EPB41L3 TRIM25 PRKDC PRPF31 RBM39 DOCK7 RPL22 UGT8 ZC3H7B GSK3B LRPPRC DHCR24 BUD23 CELF1 DDX5 FAM32A IKBIP MARK2 ALYREF PRSS23 EXOC2 RPS6 AGO1
Column: elife-98152-supp6.xlsx-G4_Binders-All_G4_binders

Genes (318): SFPQ PA2G4 ABCE1 TXN SPATS2L DLD HNRNPM OLA1 PPM1G FEN1 HSPA4 RPS18 TOP1 ACTR3 CLIC1 PHB1 RPL3 SPTAN1 RPL10A EEF1D RPS14 SEPTIN7 RPS19 RPL22 RPS16 CLTC SLC25A5 SPTBN1 H1-5 VASP H1-3 TLN1 SF3B2 HSP90B1 CAPN2 PARP1 PDIA6 CTSD DDX21 RPL18 FERMT2 C11orf98 RBM25 PPIB IARS1 SLC3A2 IPO7 INF2 CAT RBM39 RPL23A SRSF3 NONO RPL32 DNMT1 RDH11 RPL37A METAP2 DDX5 CANX PDIA4 HNRNPH1 EIF3A COPA RPL26 HNRNPU RPS27A DARS1 HNRNPK SLC35B2 CNN3 PHB2 SAFB H2AX RPL27A EIF2S2 MAP7D1 HSPD1 H2BC12 RPS2 RPL34 UQCRC1 G3BP1 THRAP3 RPL7A SERPINH1 RPL27 CAP1 RPL15 TFRC DKC1 SETSIP RPS11 PCNA IFI16 P4HB LMNA RPS13 ABCF1 VARS1 IQGAP1 AHCY CALR PRPF8 LASP1 EIF5B LRPPRC RPL24 GDI2 UBA1 EIF3B SLC25A6 RACK1 PLIN3 TCOF1 HSPA8 RPL36 ARCN1 AP3B1 SRP72 XRCC6 PRKDC VDAC1 RPS4X PRDX1 SFN EIF2S1 RPL18A ITGB1 UQCRC2 PSAT1 HSPH1 DLAT SHMT2 RAN MVP DDX17 SNRNP70 AP2M1 RPS15A RPS21 PCBP1 NUCLEOLIN USP39 SERBP1 NASP PPP1CA RPL5 TRIM25 PSMD2 XPO1 STRAP RPLP0 RPL19 EEF1G EEF1A1 BZW1 DHX9 TARS1 SLC25A3 ACTR2 COPB2 EIF3CL ARF4 HSPB1 SRP68 SNRPD3 AP2B1 PNN H3C1 RPL8 RPSA HNRNPC MCM7 PSMC2 RPN1 EIF4G1 ARHGEF1 THBS1 EEF2 PSMD3 CAPN1 AHNAK HNRNPR NME2 TAGLN2 ITPR3 COPB1 TUFM PSMB4 RAB14 ENO1 NPEPPS DCD TSPO SEPTIN9 SND1 HNRNPD SRPK1 RAB7A RBMX RPL6 EIF3L RRBP1 STT3B TMPO NAA15 SRSF7 HNRNPA2B1 PRKCSH FKBP4 RPL31 RPL30 RPL11 DEK RPL12 HNRNPA1 RPL29 PFN1 TGM2 IMPDH2 DDX3X WDR1 STIP1 HMGN1 ILF3 RANGAP1 EPRS1 IGF2R KHDRBS1 SLC2A1 PEBP1 KPNB1 TKT RPS3A NAP1L4 DDX46 RTN4 H4C9 NPM1 APMAP RPL35 RNH1 PRPF19 SRRM2 RPL7 GCN1 FUBP1 PSMC1 VCP HNRNPL KHSRP SEC22B CAD ESYT1 RPS5 PRPF3 PDIA3 LARS1 RPS25 PFKP CDC37 SSB S100A6 PAFAH1B1 HSP90AA1 RPL23 HLA-A RPL4 S100A4 RPL14 EZR CCAR2 RARS1 HP1BP3 RPS9 MYBBP1A PSMA1 TARDBP HMGA1 PSMC5 LUC7L2 DDX42 HSP90AB1 TXNDC5 TCP1 HSPA9 NIBAN2 PPP1CB EIF2S3 CALU MYO1C SRSF1 SUMO3 RPL13A RAB11B HMGB1 RPS6 HSPA5 SLIRP CAVIN1 PPP2CB LMNB2 RPL13 RPS3 RPL17 RPS8 RPS24 PDCD6IP MTDH SNRNP200 DHX15 AP3M1 HYOU1 NCKAP1 SMC4 LMNB1 PTMS
Column: elife-98152-supp6.xlsx-G4_Binders-Unnamed_1

Genes (565): STRAP RBBP4 SSB MCM3 HNRNPA0 GIGYF2 PDIA4 GCN1 EEF1A1 CAVIN1 YBX3 CTSD ENO1 UGT8 TXLNA XRCC6 SEC61A1 RPS6 ABCF1 PSMC1 ACTR3 MAP4K4 RPL18A CKAP4 BTF3 PNN DLAT C11orf98 SH3BP4 ZNF787 JAK1 RPL37A RPS15A PHB1 RPS18 S100A6 PPFIA1 PDE1C DDX21 TAF15 UBAP2 COPB1 FERMT2 SAFB SNRNP70 AP2M1 HMGB3 ARHGEF2 TSPO TECR MAP1B PRPF8 NF2 HSP90B1 SND1 POLDIP3 H1-3 OSBPL6 SGPL1 CAPN2 MICU1 ITGB1 RPS27 TRAM1 KHSRP MTCL2 EIF4G1 PRPF3 HSPA5 DHCR24 IFIT3 MORF4L2 ARL6IP5 AP2S1 ZGPAT RPL19 SRP68 SNX8 PFKM ERC1 DDX42 ESYT1 POLR1E HNRNPA3 RPL30 GSK3B SLC25A5 COL14A1 SERPINH1 FAM32A WDR37 OBSL1 CLTC RPS4X CELF1 PABPN1 YBX1 GTF2I NONO LSM14A SEC61B SMC2 PEG10 RPL13 MTDH SNRNP200 TXN PSMD2 LSG1 HNRNPM FXR1 GIPC1 DARS1 TCOF1 U2AF2 SLC1A3 RACK1 UPF3B RPS13 KHDRBS1 PPP1CB SMC4 RPS5 AP3M1 WARS2 PFN1 TARDBP PCBP1 ERF LUC7L2 BZW1 G3BP1 EPB41L5 ARCN1 FSD1 DHX36 PPIB SRPK1 SRSF3 PSAT1 MOGS HSPH1 RPL3 MSI2 DST DDX5 IFIT1 THRAP3 ALYREF TUBA1C NUDT21 TGM2 CAP1 CALR NPEPPS RNH1 HNRNPU APMAP RPL6 PDIA5 RPL7A MYO1E ARHGAP31 RPL17 TCP1 SLC25A3 H2BC12 STT3B DNAJA1 EIF5B SEC62 NASP HMGB1 DEK SLC35B2 RPL12 PHB2 IARS1 RPS3 RPL8 PDIA3 SPATS2L PTGES3 EIF3L SERBP1 CPT1A EIF2S3 FUS AP3D1 SNRPA1 TGFBI EIF3A SRSF2 RBM14 SRP72 MYL6 RPS27A SLIRP RANGAP1 GTF2F1 TRMT61A DIP2B RPL11 EEF1E1 HEXIM1 PPFIBP1 RPS11 HP1BP3 ELAVL1 IMPDH2 DDX6 DNAJC9 MSN RAB14 RPL10A RPL27A TBC1D10B RPUSD2 RB1 H1-5 DDX17 HMGB2 DOCK7 HLA-A PTK2 HMMR NME2 TUBB PPP1CA PRKRA MAP1A CAT RNMT PBXIP1 MYBBP1A CCAR2 PNPLA6 CCDC9 LARP1 PDCD6IP DNAJB12 HNRNPC SF3B2 RPL27 RPS19 ASF1A VASP RDH11 RPS23 RPL35 PELO TFRC GFAP SHMT2 MYO1C SUMO3 ZC3H7B EHBP1 TCAF1 PRPF19 HSPA8 USP39 SUB1 SETSIP NCBP1 TP53 KARS1 AP2B1 H2AX CAD LMNA NMT1 CDC37 MYO9B ADAR AHNAK EXOC1 RPA1 PARP1 LLGL1 FEN1 HNRNPA2B1 GTF2B MAP7D1 HNRNPLL RBM39 NAP1L4 EZR RPL7 RPS21 TSLIG3A G3BP2 HSPD1 ZC3HAV1 HNRNPA1 AIMP1 SRSF7 DLD RBM25 NPM1 CNN3 PRKDC PRKCSH XPO1 HNRNPD NR3C1 RARS1 RBMX RPS8 MVP TOP1 CNP THBS1 PSMB4 RPS17 RPL26 RPSA NAA15 HADHA RPS14 TRMT112 CLPB WDR82 CLIC1 TUT4 HNRNPUL1 RPL32 DOCK10 HNRNPR OSBPL3 YWHAB CAPN1 RAN HSPB1 RPS25 S100A4 UBA1 EPRS1 COPB2 PLIN3 TMPO PA2G4 CHD4 TAGLN2 DDX3X EXOC3 GDI2 HSD17B4 LSM14B CALU RASAL2 NUMB AP2A1 SFN TUFM RDX GPNMB CNBP ABCE1 RBM22 VARS1 PRSS23 PSD4 PPIL4 RPLP0 SEPTIN9 CEP170 DCD TLN1 RPL31 SPTBN1 LASP1 RPS24 RAB7A SEC22B PTMS RPL18 CAPRIN1 RPL23A YWHAE IPO7 CDC42 PKN2 TENM2 TRAM2 NUMBL SLC25A6 LRPPRC TRIM3 RPL15 RAB11B NUCLEOLIN TKT EEFSEC LARS1 DHX15 VDAC1 PSMC2 PDIA6 PREB FKBP4 APOBEC3C ARHGEF1 VIM VAPA RIGI H4C1 HNRNPL PAFAH1B1 MCM7 NUP153 HMGA1 MINK1 RPL36 AHCY UQCRC2 PSMC5 DNMT1 HNRNPH1 VCP EIF3CL FUBP1 INF2 AGTPBP1 PEBP1 C19orf53 PRPF31 SAMHD1 ITPR3 HSD17B12 ILF3 TARS1 RTN4 IFIT5 PPM1G ACTR2 FGFRL1 U2AF1 API5 YWHAZ RPS16 H4C9 PTPN14 IFI16 PSMD3 AP3B1 H3C1 HSP90AB1 EPB41L2 HNRNPDL EIF2S2 EEF1D SCCPDH HSPA9 PLCD3 TCERG1 MKRN2 TRMT6 RPL14 ARRB2 POLR2B KATNA1 IQGAP1 CCN1 RPL5 RPN1 RPL13A DDX46 MACF1 EXOC2 BUD23 RPS3A TFAM TRIM28 METAP2 PSMA1 RPL22 SLC2A1 EEF2 KPNB1 LMNB1 RBM26 MICU2 SEPTIN7 PRDX1 HSPA4 EDC3 HMGN1 HBS1L RPS9 NCKAP1 SFPQ SAMD4B DKC1 ALKBH5 AIMP2 RPL4 YWHAG CANX RAB11FIP5 SMAD3 NIBAN2 HSP90AA1 TMEM214 LOXL2 DHX9 RPL34 RRP9 RPL29 NHERF2 VAPB IKBIP NSRP1 SKA3 GEMIN5 WDR1 ARF4 RPS2 SRSF1 SOX13 RPL24 EXOC4 TRIM25 UQCRC1 RPL38 RPL23 OTUD4 MARK2 AGO1 RRBP1 ZC3H4 TXNDC5 MATR3 HACD3 TFB1M PARP12 XAB2 CDC20 EEF1G P4HB PFKP RPS7 KPNA2 SNRPD3 PFKL PHF6 PPP2CB UBAP2L LMNB2 EIF3B PCNA OLA1 LRRC59 EDIL3 SLC3A2 IGF2R STIP1 SRRM2 LETM1 HYOU1 COPA EPB41L3 SPTAN1 HNRNPK EIF2S1
Column: elife-98152-supp6.xlsx-G4_Binders-All_G4_binders_1; elife-98152-supp9.xlsx-MO_G4_binders-list_of

Genes (24): SFPQ SRSF2 FXR1 HNRNPM TRA2B SMU1 SRSF9 SRSF6 FXR2 RBM10 THRAP3 STRAP DDX5 RBM4 HNRNPU KHDRBS1 PTBP1 SRSF1 DHX9 DDX17 RBMX FMR1 HNRNPA1 SAP18
Column: elife-98152-supp6.xlsx-Splicing-Alternative_Splicing_regulators

Genes (1154): MORN1 A1CF PLP1 PAPLN COL25A1 IDI1 SYNM ZFR2 TECTA ZNF142 ANK2 TMEM132D DHPS STC2 CHTOP MKRN3 MECP2 COL27A1 RBMY1D KLF2 DBX1 MTREX TBC1D9B CBX2 GALNT6 DDX3X TRIM9 BICDL2 SMC5 GPR108 FXR1 SRSF4 MBNL1 PRRC2B CATSPERQ PDGFRB AOAH CAPRIN2 COL4A3 CCDC102A COL15A1 SLC34A1 DDX4 LIFR SLC39A7 COL14A1 C1QL4 TMEM121B RPL18 ARMCX2 FREM1 DYRK3 SIN3B RCC1 ZNF408 MTHFD2L DHRS1 BBS7 ZFC3H1 PLXNB1 OSM CCBE1 HMGCS1 CHADL PSD4 ATG4D MOSPD3 COL19A1 CSTF2T MCM8 VCX2 HNRNPUL1 DVL2 GCGR DXO ENKD1 MLLT10 COL4A6 PATE1 LRRIQ4 MSH4 ZNF609 COL4A4 SLC9D1 WDR13 PAPSS2 LTBP4 ANGPT4 FLG RNF111 VWA8 PLA2G15 MAP3K11 PIWIL2 RBFOX3 TTLL2 FCAR ADAMTSL4 DDX25 TGFBR1 PLCL2 RPUSD2 TOMM5 KRT85 BNC1 DDX17 DDX21 PSD2 DACT2 PDLIM2 IQSEC2 SFTPA1 PAIP1 FAM120AOS SMR3B OTUD1 UCN3 DNHD1 COLQ TULP3 PI16 CLCC1 EYA4 FURIN PCNX1 CHMP1A GID4 TBC1D1 IGFBP5 NBR1 QSOX1 RANBP3 SORCS3 SYTL3 ILF2 LINGO3 SPATA31C2 DDX19A CBX3 FAM228A GBA2 PPP1R10 CBX5 TGM1 TMEM229A HNRNPA3 TLE5 CXorf51A SEPTIN4 SLC25A44 WDR86 SETD5 LOXHD1 LST1 CRACDL TMEM52 DYRK2 SMG6 MEPCE CBX1 MRPL41 G3BP1 AHRR KRT9 RAB11FIP5 GLIPR1L2 CTAGE1 GRK1 BTRC F12 LCN1 HIVEP3 GATM RBM10 SORBS2 DDX19B ZNF524 PFKP FGFR4 ABHD1 CNTN4 ANKEF1 WDR11 ID3 DNMT3A APOA4 BPTF ARHGAP36 CCDC71 TNFRSF13C SCNN1D ZDHHC5 PROSER2 CEP131 RSPRY1 SEMA3F CCT7 TCEAL5 PCDH15 BRI3BP CTAGE9 CASP4 PKD2 COL4A2 NBEAL2 WNT6 RBMY1B RBFOX1 CACNA1A ZNF687 CTAGE15 LIMD1 SHANK1 AVEN SCAF11 SLC1A6 RPL23 TNXB SF3B4 PRR20A ACTR5 MBNL2 SYNCRIP SPSB2 OSBPL9 MICU3 ASTL PTPN6 C6orf136 TULP2 FRAT2 EHD2 DLG1 HEMK1 TOP1MT TSR1 RIGI RIN2 MAEL COL8A2 PARL ADAM28 EVPL RC3H1 THRAP3 CXorf51B FZD8 WASL WIPF2 CRACD EPHA5 EDN3 WDR25 PEX5 SHC2 SPHK2 BTK GEMIN5 SART3 EIF2AK4 CWC22 POLDIP2 ACBD5 TGFBR2 COL5A3 C2CD2L TCEAL2 ZNF318 KIAA1614 HNRNPA1 TSC1 FRMD1 DDX53 CLK1 HNRNPAB UBAP2L ZC3H4 DPP9 PLEKHA4 KRT81 CYP4V2 STRIP2 FAM171A2 PPAN RBMX IGDCC3 LRRC58 TRPC3 CTAGE4 VRTN COL13A1 TSLIG3A PNKD SEMA3G LSM14A PTPMT1 LRFN4 TYROBP SFMBT2 EDEM3 EIF4H ILDR2 ZC3H6 HNRNPDL ARMC10 GFRA4 ADRA2A TRIOBP EVC2 APBA3 DCAF11 ZGPAT COL9A1 BTF3 AFG3L2 COL20A1 PSG2 CIRBP LRP2 APBA2 KRT83 ITPR2 PRDM10 PLEKHG6 GCFC2 SCRIB CTAG1A CFAP46 TTLL5 TOP3B PRR5 BCL7C NOM1 LAYN ABHD16A VARS1 MIDEAS ZNF367 EXD3 TMEM26 LYRM1 SPNS2 SPATA31C1 C2CD4B TMC6 AMY1A RPS2 FZD9 ZDHHC1 FUT4 TIMM29 RGPD8 ARHGEF40 NALF1 MAGI3 MROH8 VCX3A MTX3 OSBPL6 NOLC1 DACT1 ZSCAN1 MAST2 PSG11 TDRD3 SFPQ SCNN1A APC2 VASN RBBP6 CSMD2 SRRM3 TMEM214 ITPR3 DGAT2L6 RHOU LARP4 HMGA2 GIGYF2 RASSF1 ADAMTS15 PCSK4 CPSF6 H6PD PRR20B CYP27B1 SCARA5 INPPL1 CARMIL3 SLC4A8 RSRC1 NFXL1 IBA57 COL6A6 DYNLT2 HRK SLC35F5 TRIP6 CLIC6 RFC5 CDK2AP1 VGF BCKDHA IL9 ARHGEF18 MAGEB3 TLCD1 RAB44 PARVB RCHY1 GLDN INSRR TNRC18 DGUOK ELAPOR2 ING5 AMER2 RBM34 DACT3 PITPNB SART1 SPOCD1 SAFB CLCNKB SRRM5 CDK4 PSD3 KIF24 RIMKLB SMR3A FBH1 HCN3 KHNYN AOC2 KDM4E CILP2 API5 PRR20D TRA2B SPIRE2 MYO15A YLPM1 KHDRBS3 ATR MATK SIRT6 PRRC2C KRT78 DUSP26 MAP3K5 PBX4 HSP90B1 BICDL1 FBXL2 TMEM132C LMAN1L ZCCHC13 HMGCS2 FBXO15 COL22A1 LARP1 CD2BP2 NSD1 LSM1 KMT2B SOWAHC SLTM HNRNPR RPS10 SLX4 C1orf115 ZC3H3 LRFN1 SCAP CHRD GAR1 C1QTNF9 SNIP1 SEC16B GLUD2 SNX17 MICAL3 COL1A2 CELSR1 DNAJB8 SYNE4 SOWAHB IQCC MBD1 CAMTA2 KCTD1 LSM11 SRRM2 NTN3 TAF6L CDK16 MARCHF9 SRSF5 FOXP1 ITPKA DDX5 PKP3 CTAGE6 ANKRD53 GLDC SLC25A43 G6PD PGS1 SMTNL2 ADAM19 SEMA4G GDNF TSPOAP1 PKN3 IMPA2 RIPPLY3 FUS SARS2 FXYD3 FUBP1 HDAC9 ALKAL1 FAM194C ACHE EPHA10 MEGF8 MYO18B RTF1 B3GAT3 RNASEH2C EME2 RSKR PABPN1L C7 ASXL1 PSD APOL5 COL16A1 PRR12 SLFN14 PDE3A SPAG1 ZNF296 DNAJA2 HNRNPD MTR ANKRD65 REXO1 ITGA9 GAB2 RBMXL2 ROBO3 CLEC4G BTBD19 CREBZF FHAD1 SDK2 DROSHA AVPR2 OPLAH COL9A2 GPR137 TPR MCM7 USP54 PSG5 RBM26 PHACTR3 PNMA8B BYSL SAMD5 VIRMA ESS2 LAMB2 MATN2 SUPT16H PSG3 PAGE4 PIK3C2B COL5A1 CD1E RREB1 TOP1 PRR20E CAPRIN1 SVIL SUPT5H DCXR SSR1 PKHD1 TCEAL3 C2CD3 COL1A1 SNRPD1 ABCC10 CELSR2 AMY2B DNAJB6 SLC25A33 TNK1 PRRT4 COL6A2 COL6A1 SEMA3E CHD3 CNBP CAPN12 FFAR4 NOTCH3 C19orf84 TNFSF13 MATCAP1 SRSF8 BUD23 TCF25 MAP3K12 FLYWCH1 BDP1 NPR1 SPRN SLC9A3 PLPPR3 CLK2 INSL6 HERC6 EPRS1 LARP1B SP140L MAP7D1 NOP9 GALNT10 DHX9 ZNF768 SPPL2C HHAT COL17A1 CCDC9 SRRM4 CACNA1B MKNK2 EPS8L1 MN1 STRBP CABP1 COL7A1 PABPN1 DDX56 CASP2 FRAT1 KCNQ2 ZAR1 PJA1 ZHX1 NKTR FAM120A GRIN2D PAPSS1 SLC35F4 TAF15 TRA2A VCX3B CREBBP PDE4C DDX54 FBL ENDOG PPM1H CYB5R2 EMC4 ZNF292 ADAD2 AJM1 ZNF579 WTIP IGF2BP1 APCDD1 SLC35B2 FTCD TXLNG SCN8A PARD3B SYT3 GTF3C1 ENTPD7 ZCCHC2 KHDRBS2 SMOX BAZ2A FMR1 SENP3 PPM1J ZNF513 CEP170B ADGRA2 SOX5 FGF5 NTRK1 MAPK15 MGAT2 GRM6 ZNF519 ITGA1 IGFN1 MCM9 DLGAP3 ERMP1 FRMD8 KCNH3 MBD6 CXCL17 COL9A3 EPB41L4B DPP8 RAB5A NFKBIL1 DNAH5 RANBP3L BCL9 HIVEP2 CPSF3 CCDC61 PIWIL1 CIMAP3 TRMT112 MAST3 S1PR3 NDUFV1 TYW1 NEK1 DIPK1C PRRC2A PLPP2 GJC2 SLC6A17 AMY2A GMIP EIF3A NAA80 ZNF608 FUBP3 DRC5 ZNF500 KHDRBS1 DHX38 MRE11 KHSRP RTN4IP1 TP53I13 HRC CCDC177 COL5A2 RPS17 CCDC88C ZSWIM4 SPEG ADAMTS8 KRT77 MMP21 DUOXA1 SLC35D3 POLR3GL CEP192 WHR1 KRT2 MRPL51 CDK13 IGF2BP3 ITIH5 BCLAF1 DHX36 USP6 EEF1AKMT3 R3HDM4 SNAPC3 NAGS SNX18 PATZ1 NPHS2 TMEM132A LAGE3 ZSWIM8 GXYLT1 HNRNPU IGDCC4 TERT RBM33 ZC3H13 DMTN ACBD4 TGFBR3L SETX ADAMTS16 HHIPL1 USP39 SYTL2 TSPYL4 DENND6A MBD2 ACVR1B ABL2 CPOX POLR3D HNRNPA0 TOMM70 MBNL3 KCNK16 CEBPD NUCLEOLIN KDM4D LKAAEAR1 IDH2 KCNG2 GNL1 RRAS XKR7 PRR3 CHSY1 TIMM23 PCDHA2 SYDE1 LARP6 GABRP SAFB2 NFATC2IP RUVBL2 CCER1 PRR20C C1QTNF5 DDX43 CABP4 CALHM3 MSI2 COL18A1 C1QTNF3 SLC15A3 TRPC6 SP140 FCGRT VTN C1QTNF8 MBP NEURL4 SERBP1 CREG1 AKAP8 RBM3 ANK1 DLGAP4 RRP1 EMID1 KCTD8 PLEKHA6 OTOF CFB KRT4 MAP3K13 DOC2A HNRNPK U2AF1 RBMXL1 AHDC1 COL11A1 CDK12 TJP2 TSGA10IP RGP1 METTL14 SNED1 LRRK1 CLASRP GAS2L1 SRSF9 KRT1 SMARCA4 COL11A2 ESPL1 SLC16A2 RBFOX2 LAG3 TSLIG3B TXNDC11 ADRA2C COL23A1 KAT6B RSL1D1 INSR FIBCD1 RFK ATG2A ARHGDIG TATDN1 SFTPD ABAT CHGB TCEAL4 BOLA3 LRP1 SCARA3 POLE2 PCDH20 FLT4 EWSR1 TRAPPC9 ZDHHC8 SHROOM3 SH3D19 COL24A1 PEAK3 FCN2 HJV PRAP1 C8orf34 SUSD3 RBMY1E HDIP1 MUC6 AMY1C TXNL4A RBM27 CDAN1 CTDP1 COL6A5 YTHDC1 MRPL34 SND1 OTUD4 GDF7 PARD3 ADO RNASEL INF2 C1orf35 CNTN5 FAM221B E2F1 FBRSL1 NATD1 SRGAP1 ALOXE3 EMILIN2 BRSK1 MLX CNNM2 ZMYND19 GPC2 STAG1 MCM4 APBB1 GALP KIAA2013 DPYSL2 CMAS TJP3 ZMYND15 CNTN3 L3MBTL4 HNRNPA1L2 VSX1 DPF3 MPZL3 TRIM67 HDGFL2 BRD4 DBI TBC1D15 SH2B1 EDEM1 PCDHGA7 NES PCNX3 TTLL3 NSMCE4A MIMS2 ACSS3 C8orf58 RNF169 PCNX2 CSTF2 LSM14B TNFSF12 CSGALNACT2 EPHB4 ANK3 COASY RIMKLA GATA6 MAP3K20 AGER DCAF6 GNPTG CTAG1B PIK3R5 TXNL4B IQGAP1 ILF3 WDR33 LAMA5 CDH17 C2orf81 LIMCH1 KIF19 KIF3B INO80B MRPL15 ALKAL2 A1BG DENR KMT2C SYDE2 HK2 CFP CTDSP1 VCX LURAP1 ZNF282 SIRT3 VPS9D1 HRH2 DDX18 TRPS1 FERD3L ALYREF SRSF1 PURG RBM47 GFER VAX1 APBA1 RCN1 SFTPA2 ACAP1 TANGO2 COL6A3 COL8A1 IDUA CARD10 RPS6KB2 C11orf97 LSM4 ADRA1B SYNE3 CYP27A1 PKHD1L1 RASIP1 TP53TG5 PHLDB3 SESN2 CWC15 ZNF326 COL12A1 TMEM94 VCF1 FGF2 C1QTNF1 SMTN HABP4 PRR32 DHX57 ZBTB4 RBM6 ZFP91 ABCB7 TBC1D4 FTSJ3 SEMA6C GREM1 B3GNT9 RUVBL1 SBNO2 ARHGAP33 USP42 DDX3Y ZNF839 BTC COL2A1 PKDCC G3BP2 CACNA1I PNMA5 MIA2 RBMY1A1 EIF4G1 HINT2 TENM4 RAX AMY1B SNRNP70 MROH6 ADAT3 AGAP2 FCN1 VCY LENG8 GGT5 TRPC4 IQCF6 UTS2R CRLF1 RXFP3 IL27RA MNMIP1 DOCK8 ALK PPOX JPH4 MTG2 VCY1B PHF7 TNFRSF10A MRPS30 MZF1 SPIDR CPT1A CCDC88B TP53BP1 PITPNM1 FXR2 KIT C2CD4A EYA1 BCLAF3 ZRSR2 C3orf80 C1QTNF9B RNASEH1 NUP210 RRM2B HMGA1 KMT2D SLC25A29 TRANK1 HNRNPUL2 SNRPD3 TMEM115 SLC25A28 SLC25A23 ERCC2 KL BAZ1A KRABD3 TPRN IP6K2 GREB1L COIL NEK8 CNNM1 BCS1L DAAM1 CNKSR3 ADPRHL1 TXNRD2 OCEL1 TCEA2 PDZRN4
Column: elife-98152-supp6.xlsx-RGG-All_RGG_proteins

Genes (461): NELFE CDC5L PARP1 RAD21 NUCKS1 LMNA PFDN2 DDX5 WBP11 RFC2 TASOR RFC1 LENG1 RCC2 S100A13 EEF1A1 RBM25 RPL11 RPS10 NFX1 BANF1 KPNA2 ANXA4 DRAP1 SMC3 ANXA2 ANXA1 RPL19 SRSF11 SRP68 CTNNA1 STX10 POLR3F GSK3B RPL17 HNRNPU NBR1 ILF2 SNRPF BAZ1A HDLBP RTF2 PQBP1 PKM UBB CREB1 WARS2 HMGN5 NSMCE3 ACTB SELENOH ZRANB2 RTF1 SAP30BP SRFBP1 MAP4 SON POLD3 H1-4 ARRDC1 SND1 TCP1 MKI67 NAA30 PACSIN2 DHX37 PDAP1 IK HMMR TCEA2 CDC73 CBX3 RPS26 CCT8 WDR74 SF3B2 DYNC1H1 NACA ZGPAT YBX1 ALDOA TUBB4A RTCA TGIF1 GTF2B HNRNPL NUCLEOLIN RRP8 EXOSC1 SPOUT1 RPLP1 PYM1 NSMCE1 MTHFD1 CAMK2G RCC1 PLCB3 LRRC41 CEP55 RPS20 TP53RK CC2D1A LUC7L2 SMC2 TOMM34 RPS25 PUS1 METAP1 H1-2 NXF1 KIF2C PHF6 EIF2A MZT2B ZNF512B CDK1 SLTM MEF2D BRD2 HIRIP3 MATR3 RRBP1 ALYREF SNRPD3 CSRP1 RBM39 ZFP91 MAPRE1 TCEA1 FAM76A EIF1AY FGF2 SART1 ELOC RBM28 ALB KIFC1 ARL6IP4 PRPF3 TJP2 H1-5 HMGB1 HMGN2 EIF4B H2BC18 SKP1 PAWR DDX56 EIF5A2 SBDS DNMT1 SMARCE1 BUB3 GPKOW XRCC6 DDX17 EIF2S1 CSTF2 RBM3 RBMXL2 DDX6 MND1 PAF1 ACIN1 PUF60 EIF2S2 HNRNPA0 RBM26 EEF1G PPP1R12A ANXA3 TSR1 TIMM8A CCDC86 DDX49 HNRNPLL DDX46 RPL23A SAP30L DHX16 USP3 NONO SMNDC1 RBM33 DR1 NIP7 DDX3X GTPBP1 SAFB2 ZC3H15 HMGB2 WIZ BAG1 GSTK1 EIF4H CLPB THAP11 MRPL12 PAK4 PRKRIP1 TRMT10C HNRNPA1 NFATC2IP SAFB TRMT112 FEN1 HMCES ELAVL1 LSM14A MRE11 TCOF1 NSRP1 UBTF EPS8L3 HMGA1 THOC3 EEF1D PCBP1 DDX47 HMG20B FIP1L1 KLF16 NOL4 RBMX CPSF6 ANKZF1 MAZ UPF3B GTF2E2 CPNE3 PLCD3 C1orf174 KLF13 NSD2 HCFC1 HDGF RPSA SNRPA1 PRRC2C MCAT CDK12 VRK1 TRIR DDX23 PPIA CGGBP1 RPL22 CWF19L1 DTX3L PSMC3IP HNRNPD SCAF11 S100A16 CBX1 ZCRB1 TRMT2A EWSR1 SYNCRIP RTCB HSPA1A XPC GTF2I AHNAK KSR1 RPL24 MFAP1 MRRF GTF2E1 POLR1C ERI1 FIZ1 TMPO TSLIG3A BRIX1 DNAJC9 MRPL49 PSMA7 MZT2A RSRC2 CDK9 YARS1 PDS5A DDX39B U2AF2 SRRM2 PSIP1 TENM4 HELLS PDIA3 TOP1 NSUN5 PRPF19 TRPT1 NOLC1 HSPA5 SHMT1 TADA3 ZNF706 ABCF1 HDGFL2 DPF2 BRD4 NELFA CSNK1E GNL3L HMGB3 GATAD2B TCERG1 BCL7C UBE2N PPP1R12C RNMT LUC7L3 CCDC124 CENATAC MDH1 THRAP3 SSRP1 ZNF638 ANXA5 RBBP7 DUS1L NPM1 MRTO4 CWC15 NCAPH DDX50 NSUN2 POP7 HSD17B8 TSLIG3B NUSAP1 RPL6 PCBP2 ANXA6 DNAJC2 RBM15 RNASEH2A SPAST PHF21A HSPD1 SRP54 S100PBP SPATS2 BAIAP2L1 SPIN1 EBNA1BP2 CHLSN KIF2A DDX21 FAM76B SERBP1 LEO1 ATF1 PPIB APEX1 RPL31 BTF3 PYCR1 MRPS28 PCNA DLG3 REPIN1 PARP2 HMGN1 RPS6 TOP2B TNFAIP2 ZNF598 NIFK TUBA1C H2AC18 HNRNPA2B1 SUPT16H HAP1 TIMELESS HBS1L JUND SNRPB2 RELN ZNF672 OVCA2 BSN C1orf35 NME1 HNRNPR EEF1B2 SRP14 YBX3 U2AF1 C19orf53 EIF2AK2 RFX5 DTD1 EIF5B ELOA POLR1G GTF2F1 LUC7L ALKBH5 KIF22 AURKA ILK PRP4K SERF2 SP100 PGK1 HSD17B10 SEC63 MDH2 PACSIN3 DEK MCTS1 HNRNPUL2 CMAS TMA16 SRRM1 HARS1 MPG HLTF TXLNG UHRF1 BASP1 GTF2F2 PA2G4 GPX4 SARNP RFC4 BRD3 PPP1R13B BCLAF1 RPS18 NAT10 LRRC47 C11orf58 RPP25 PIN4 TXLNA MSH6 SSBP1 HNRNPK SH3KBP1 TLK2 NOP2 MAP7D1 C9orf78 SNRNP70 G3BP1 IBA57 HNRNPAB CIRBP LIG3 TUBB4B NTPCR JUNB SRRT THYN1 DNAJC8 SET RNPS1 PNKP
Column: elife-98152-supp6.xlsx-PARylated-All_PARylated_proteins

Paper: PMC11820137 (part 5 of 9)
